Gene lists read by software from the paper's tables and supplementary files (Rummagene). Names were converted to human gene symbols, whatever the organism studied; row order is not kept.

Genes (7): THRB, TOP2B, UBE2E1, RARB, NR1D2, UBE2E2, RPL15
Column: jciinsight-10-184140-s181.xlsx-Figure_2D-Relative_mRNA

Genes (8): UBE2E2, TOP2B, RPL15, RARB, NR1D2, NKIRAS1, THRB, UBE2E1
Column: jciinsight-10-184140-s181.xlsx-Figure_S2-Unnamed_0

Paper: PMC11790016
